Paper: PMC4305315
Source: Rummagene, which extracts columns of genes from supplementary tables. Genes are given as human symbols even where the study used another organism, and not in the table's order.

Column: pone.0117058.pdf-1-18S_rRN
Genes (13): HSP90AB1, ERBB2, RPS13, HMBS, ACTB, HPRT1, GAPDH, SDHA, PPIA, TBP, PUM1, B2M, YWHAZ

Column: pone.0117058.pdf-2-Unnamed_0; pone.0117058.pdf-2-Unnamed_1; pone.0117058.pdf-2-Unnamed_2; pone.0117058.s003.xls-All_cell_lines-Unnamed_4; pone.0117058.s003.xls-All_cell_lines-Unnamed_8; and 12 more
Caption: rRNA and ACTB should be used as valid reference genes across all cell lines (**S2 Table**)  Ranking reference genes based on the all five algorithms.Cells were not treated (Parental), or were transiently transfected with X-tremeGENE HP DNA transfection reagent (+HP) or with Lipofectamine 2000 transfection reagent (+Lipofectamine).(XLS)  Click here for additional data file
Genes (12): GAPDH, TBP, B2M, SDHA, ACTB, HMBS, HSP90AB1, RPS13, HPRT1, YWHAZ, PPIA, PUM1
